Source: Rummagene, which extracts columns of genes from supplementary tables. Genes are given as human symbols even where the study used another organism, and not in the table's order.

Genes (8): ANPEP, CD33, CD47, FUT4, IL3RA, PTPRC, TNFRSF8, WT1
Column: bcj20172a.nxml--Antigen
Caption: immunologic properties and clinical potentials of each of these AML-associated targets are summarized in **Table 1**  Advantages and disadvantages of AML-associated antigens for antibody development (for a cartoon representation of each bispecific antibody format, please see Figure 1)CD33CD123WT1CD13CD15CD30CD45CD47CLL1FLT-3VEGF-A, Ang-2

Paper: PMC5386336
